Paper: PMC5086056
Source: Rummagene, which extracts columns of genes from supplementary tables. Genes are given as human symbols even where the study used another organism, and not in the table's order.

Column: 13048_2016_Article_280.nxml--Gene
Caption: −70 °C until further analyses. Total protein concentrations were determined using the Bradford method [6**3**]  Antibodies used in the expression analyses of Bos taurus proteins by Western blotBeta ActinJAK3STAT3pSTAT3STAT5pSTAT5LEPROTL1INHBACDKN1B
Genes (5): CDKN1B, GAPDH, INHBA, JAK3, LEPROTL1

Column: 13048_2016_Article_280.nxml--Target_proteins
Genes (5): CDKN1B, INHBA, JAK3, LEPROTL1, STAT3
